Paper: PMC8189674
Gene lists read by software from the paper's tables and supplementary files (Rummagene). Names were converted to human gene symbols, whatever the organism studied; row order is not kept.

Column: btaa961_supplementary_data.docx-3-HGNC_name
Caption: **Supplementary data**  Click here for additional data file
Genes (9): FDX2 GRAP2 ICAM1 ICAM5 KRI1 MRPL4 TMED1 TYK2 ZGLP1

Column: btaa961_supplementary_data.docx-4-HGNC_name
Caption: **Supplementary data**  Click here for additional data file
Genes (42): CCR6 CCRL2 CSF2 CSF3 ERAP1 IFNA1 IFNG IL10 IL12A IL12B IL12RB1 IL13 IL15 IL17A IL17D IL17F IL19 IL2 IL21 IL22 IL23A IL24 IL4 IL5 IL6 IL7 IL9 JAK1 JAK2 NFKB1 NFKBIA NOD2 PIK3CA PIK3R1 RELA RORC STAT1 STAT3 STAT5A STAT6 TSLP TYK2

Column: btaa961.nxml--Gene
Caption: target of approved drugs and clinical-phase drug candidates and have direct PPI with IL23R. **Table 2**  Triangulation of MR and literature evidence on the effects of IL23R and associated genes to IBDIL23R0.89 (0.06)IL12BIL15IL4JAK2NFKB1RORCSTAT3
Genes (8): IL12B IL15 IL23R IL4 JAK2 NFKB1 RORC STAT3
